Paper: PMC5035943
Gene lists read by software from the paper's tables and supplementary files (Rummagene). Names were converted to human gene symbols, whatever the organism studied; row order is not kept.

Column: jmd-16028.nxml--Genes
Genes (5): CACNA1A CACNB4 KCNA1 SLC1A3 UBR4
